Source: Rummagene, which extracts columns of genes from supplementary tables. Genes are given as human symbols even where the study used another organism, and not in the table's order.

Genes (5): VEGFA, PF4, EGF, IGF1, EBAG9
Column: SHORTS-11-148.nxml--Growth_Factor
Caption: thrombin. Once activated, they secrete the contents of their alpha and dense granules (Figure **1**)  List of growth factors in Platelet Rich Plasma3,4PDGFTGF-BetaIGF-IPDEGFPDAFPF-4EGFVEGF

Paper: PMC3386662
